Source: Rummagene, which extracts columns of genes from supplementary tables. Genes are given as human symbols even where the study used another organism, and not in the table's order.

Genes (22): FGF1, FGF10, FGF11, FGF12, FGF13, FGF14, FGF16, FGF17, FGF18, FGF19, FGF2, FGF20, FGF21, FGF22, FGF23, FGF3, FGF4, FGF5, FGF6, FGF7, FGF8, FGF9
Column: ijms-24-07556.nxml--FGFs
Caption: vertebrates are mostly of similar size; therefore, they are predicted to be similarly structured (**Table 2**)  Protein length of FGF ligands in different vertebrate species. Information on each protein for human, mouse, and Xenopus models has been sourced from NCBI GeneBank, Uniprot, and Xenbase databases, respectivelyFGF1FGF2FGF3FGF4FGF5FGF6FGF7FGF8FGF9FGF10FGF11FGF12FGF13FGF14FGF15FGF16FGF17FGF18FGF19FGF20FGF21FGF22FGF23

Paper: PMC10146080
